Gene lists read by software from the paper's tables and supplementary files (Rummagene). Names were converted to human gene symbols, whatever the organism studied; row order is not kept.

Genes (8): ACTB B2M CDKN2A GAPDH HPRT1 RPL13A THBS1 TWIST1
Column: 41598_2024_Article_66770.nxml-Table_1-Genes

Paper: PMC11322313
